Paper: PMC7955118
Gene lists read by software from the paper's tables and supplementary files (Rummagene). Names were converted to human gene symbols, whatever the organism studied; row order is not kept.

Column: 41467_2021_21821_MOESM4_ESM.xlsx-SFig11-Unnamed_1
Genes (61): AP1G2 APOBEC3G ATF2 BCL6 CREB1 ESR1 FEN1 FOXM1 GTF2B HDAC11 HNF4A HOXA10 ID1 IFNG KLF15 LIG1 MAP3K1 MOV10 NFKB1 NFYB NR0B2 NR1H4 NR2F2 NR5A2 NRF1 OAS2 ONECUT1 PCNA PDE4A POLA1 POLD1 POU2F1 PPARA PROX1 RFC1 RFC2 RFC3 RFC4 RFC5 RFX1 RXRA SEC24D SEL1L SETD1A SIRT3 SOX7 SPIN1 SSB STAT1 STAT3 SUV39H1 TBP TENT4A TENT4B TNF TP53 TP73 TSPYL2 YY1 ZCCHC14 ZHX2

Column: 41467_2021_21821_MOESM4_ESM.xlsx-SFig12-Unnamed_1
Genes (6): BMAL1 CLOCK NPAS2 PER1 PER2 RORA
